Paper: PMC8099862
Source: Rummagene, which extracts columns of genes from supplementary tables. Genes are given as human symbols even where the study used another organism, and not in the table's order.

Column: 41467_2021_22759_MOESM13_ESM.xlsx-Figure_5e-Unnamed_3
Genes (32): AKT1 AKT2 AKT3 ARAF AXL BAD BCL2L11 BRAF EGFR ERBB2 FOXO3 GAB1 MAP2K2 MAPK1 MAPK3 MET MTOR NF1 PIK3CD PIK3R2 PLCG1 PRKCA PRKCG RAF1 RPS6 RPS6KB1 RPS6KB2 SHC1 SHC3 SOS1 SRC STAT3

Column: 41467_2021_22759_MOESM13_ESM.xlsx-Figure_S2b-Unnamed_1
Genes (8): EGFR EIF5B EML4 ERBB2 NOS3 PALM RB1 RUNX1

Column: 41467_2021_22759_MOESM13_ESM.xlsx-Figure_S2c-Unnamed_1
Genes (5): AHNAK CLDN18 HMGA1 NDRG2 SRRM2

Column: 41467_2021_22759_MOESM9_ESM.xlsx-6f-Unnamed_3
Caption: need10,34,35. In East Asia, the primary cause of resistance to TKI is driven, in ~**6**  Supplementary Data 6
Genes (498): ABLIM1 ABLIM3 ACAP2 ACTB ACTR8 ADAM9 ADIPOR2 AFAP1L1 AFAP1L2 AFDN AKAP11 AKAP9 AKT2 ALKBH5 AMPD2 ANKS3 ANXA2 ANXA5 APOB ARAP1 ARHGAP21 ARHGAP42 ARHGAP5 ARHGEF16 ARHGEF17 ARHGEF2 ARHGEF5 ARID4B ARVCF ASPM ASXL2 ATAD1 ATF7 ATG9A ATP7A AVEN AXL BAD BAIAP2L1 BARD1 BCAR1 BCAR3 BCAS3 BCKDHA BCL2L11 BCLAF1 BOD1L1 BPTF BRCA2 BRD2 BRD3 BRD9 BRWD3 C2CD2 CAD CALCOCO2 CALU CAMK1D CAMSAP2 CANX CAV1 CAV2 CCDC14 CCDC43 CCDC6 CCDC86 CCDC88C CCNY CCNYL1 CD2AP CDC37 CDC42EP1 CDC5L CDCP1 CDH6 CDK9 CDYL CENPC CEP104 CEP152 CEP170B CHD3 CHD4 CHD7 CIRSR CLASRP CLINT1 CLSPN CNTLN CNTROB COIL CRK CRKL CRTC2 CRTC3 CRYBG3 CSTB CTNND1 CTTN CUX1 CWC22 CYBRD1 DCBLD2 DDX41 DDX42 DDX46 DHX9 DIS3L2 DLG1 DLG3 DMXL1 DNAJC5 DNTTIP2 DOCK9 DSP DUSP16 DYRK2 EAPP ECE1 ECT2 EEF1A1 EFNB2 EFTUD2 EGFR EHBP1 EIF1 EIF2AK2 EIF4ENIF1 EIF5B ELAVL1 ELFN2 EMD ENO1 ENO2 EPB41 EPB41L1 EPB41L2 EPHA2 EPHA3 EPS15L1 EPS8 ERBB2 ERBIN ERICH3 ERRFI1 ESYT1 ETV3 ETV6 FAM120A FAM13A FAM168B FCHO2 FCHSD2 FGF13 FMNL3 FNBP1L FNBP4 FNTB FOXE1 FRK FTO FUBP1 FUBP3 FUNDC1 FXR2 FYB1 G6PD GAB1 GAB2 GAPDH GAREM1 GBF1 GGNBP2 GIT1 GNS GOPC GOT1 GOT2 GPRC5A GPRC5C GSK3A HIPK1 HIPK3 HIVEP1 HIVEP2 HLA-A HLTF HMGXB4 HNRNPA2B1 HNRNPA3 HNRNPC HOOK2 HSP90AA1 HSPE1 HYLS1 IGBP1 INCENP INPP5F INPPL1 IQGAP1 IQSEC2 IRS1 IRS2 ITGB1 ITGB4 ITSN2 JUP KDM1A KDM5A KDM5C KHDC4 KIAA1217 KIDINS220 KIF4A KLC4 KLK10 KMT2B KRI1 KRT13 KRT18 KRT7 KRT8 LAMTOR1 LARP1 LARP6 LATS2 LDHA LEMD3 LLGL1 LLGL2 LMO7 LMTK2 LPXN LRFN1 LRRC47 LSR LUZP1 LYN MAP1B MAPK1 MAPK13 MAPK14 MAPK3 MAST3 MATR3 MAVS MCM2 MCM3 MCM5 MCM9 MCOLN1 MEF2A MIA2 MIA3 MIDEAS MILR1 MIS18BP1 MISP MLLT1 MORC3 MPHOSPH8 MPLKIP MPP2 MPZL1 MTUS1 MVB12A MYBL2 MYC MYO5A NCOR1 NDC1 NECTIN1 NEDD9 NEO1 NFATC2 NFATC4 NFIB NFIC NHSL3 NIF3L1 NIPBL NOL3 NOL8 NPM1 NRBF2 NUCKS1 NUDT2 NUMA1 NUP153 NUP93 NUP98 OCLN OSBPL3 OTUB1 OTUD5 PABPC1 PACSIN2 PAG1 PAK1 PAK4 PAK6 PARD3 PBRM1 PCBP1 PCM1 PDCD6IP PDS5B PEA15 PEAK1 PGAM1 PGD PGRMC1 PGRMC2 PHF2 PHF20L1 PHLDB1 PHLDB2 PI4K2A PIK3R2 PITPNM1 PJA1 PKM PKP2 PKP3 PKP4 PLA2G4A PLEC PLEKHA3 PLEKHA5 PLEKHA6 PLEKHN1 PMS2 POLA1 POLR1A POLR1F POLR2A POM121 POM121C PPFIA1 PPFIBP1 PPFIBP2 PPIL4 PPP1R2 PRKAA1 PRKAB2 PRKCA PRKCI PRMT2IP PRP4K PSMB8 PSMC3 PSTPIP2 PTDSS1 PTK2 PTK2B PTPN11 PTPRA PTPRE PTPRK PUM1 PURB PXN QRICH1 QSER1 R3HDM1 RAB11A RAB1B RAB7A RAD23A RAD51AP1 RAF1 RANBP10 RANBP2 RAP1GAP2 RASSF3 RB1 RBM10 RBM14 RBM15 RBM15B RBM17 RBM5 RBM6 RCOR3 RECQL5 REEP3 REPS1 RERE RFC1 RIC8A RICTOR RIN3 RIOK2 RIPOR1 RNF138 RO60 RPL17 RPLP0 RPRD2 RPS10 RPS6KA3 RRP7A RSF1 SACK1A SACK1B SACK1H SAMD9 SAP30BP SCRIB SDK2 SEC16A SETX SF3A1 SF3A3 SH3RF2 SHB SHC1 SKAP2 SLC20A1 SLC20A2 SLC26A2 SLC34A2 SLC38A2 SLC4A1AP SLU7 SNRNP70 SORBS2 SOX15 SPHK2 SPRYD3 SRC SRP14 SRRM2 SSBP1 SSRP1 STAT3 STIL STRIP2 SUPT5H SVIL SYNE2 TAB3 TANC2 TARS1 TASOR TBC1D8 TCF12 TEX2 TFRC TGFB1I1 TGS1 TICRR TJP1 TJP2 TLE3 TLN1 TMEM181 TMEM209 TMPO TNK2 TOR1AIP1 TP53BP2 TRA2A TRA2B TRPS1 TXNDC9 UNC93B1 USP13 USP53 UTP3 VANGL1 VAV1 VCL VEZT VGLL1 VIPAS39 VTA1 WAC WAPL WASL WBP11 WDR11 WDR48 WWOX XRCC6 YY1 ZBTB7B ZC3H12A ZC3H13 ZC3H8 ZC3HAV1 ZDHHC18 ZIC5 ZNF121 ZNF318 ZNF609 ZNF641 ZRANB2

Column: 41467_2021_22759_MOESM5_ESM.xlsx-2a-Unnamed_5
Caption: synthetic phosphopeptides (176 phosphosites on 109 unique sequences) selected from 61 proteins (Supplementary Data **2**)  Supplementary Data 2
Genes (61): AHNAK AHR AIP AKT1S1 AKT3 ARNT BAD BRAF CDK1 CHD1 CLDN18 COIL CYP1B1 DUSP16 EGFR EIF5B EML4 ERBB2 ERRFI1 FAM117B FAM234B FOXO3 GPRC5A GRB2 HMGA1 HSP90AB1 IRS1 ITPR3 JUP KIF11 MAP3K20 MAPK1 MAPK3 MET MTOR NDRG2 NOS3 PAK6 PALM PGM1 PIK3CA PLEKHG3 PPP1R12A PRKCA PRKD1 PTGES3 PTPN11 RB1 RPS6KA3 RPS6KB2 RUNX1 SH2D3A SHC1 SOS1 SRC SRRM2 STAT1 STAT3 SUN1 VCL ZNF609

Column: 41467_2021_22759_MOESM5_ESM.xlsx-2b-Unnamed_1; 41467_2021_22759_MOESM5_ESM.xlsx-2c-Unnamed_1
Caption: synthetic phosphopeptides (176 phosphosites on 109 unique sequences) selected from 61 proteins (Supplementary Data **2**)  Supplementary Data 2
Genes (60): AHNAK AHR AIP AKT1S1 AKT3 ARNT BAD BRAF CDK1 CHD1 CLDN18 COIL CYP1B1 DUSP16 EGFR EIF5B EML4 ERBB2 ERRFI1 FAM117B FAM234B FOXO3 GPRC5A GRB2 HMGA1 HSP90AB1 IRS1 ITPR3 JUP KIF11 MAP3K20 MAPK1 MAPK3 MET MTOR NDRG2 NOS3 PAK6 PALM PGM1 PIK3CA PLEKHG3 PPP1R12A PRKCA PRKD1 PTGES3 PTPN11 RB1 RPS6KA3 RUNX1 SH2D3A SHC1 SOS1 SRC SRRM2 STAT1 STAT3 SUN1 VCL ZNF609

Column: 41467_2021_22759_MOESM10_ESM.xlsx-7c-Unnamed_2
Caption: cancer patients in early and late stages (Supplementary Data 1). Phosphoproteomic analysis resulted in 32,40**7**  Supplementary Data 7
Genes (441): ABCB6 ABLIM1 ABLIM3 ACAP2 ACLY ACOT1 ACSL3 ADCY6 ADCY9 ADGRA2 AFAP1L2 AHCTF1 AHNAK AK3 AKAP12 AKT1S1 ALDOA ALDOC AMPD2 ANK2 ANKLE2 ANO1 ANTXR1 ANXA2 APOBR AREL1 ARHGAP21 ARHGAP35 ARHGAP45 ARHGEF10 ARHGEF11 ARHGEF18 ARHGEF2 ARID4B ARL6IP6 ARPC1B ARPC2 ASAP1 ASMTL ATG9A ATP2B1 ATP7A ATRX BAZ1B BCL2L14 BIN1 BLTP1 BLVRA BNIP3L BRD3 BRI3BP C1orf116 C1orf198 C1orf226 C2CD5 C3 C3AR1 CAD CALCOCO2 CALHM5 CAPN1 CAPZB CARMIL1 CAVIN1 CBL CCAR2 CCDC86 CCNY CCRL2 CCS CD99 CDC42BPA CDC42EP1 CDH11 CDK7 CEP170 CEP43 CEP68 CFL1 CHD3 CLIC6 CLIP1 CNOT12 COL6A3 COPE CRACD CREB1 CTNNA1 CTNNB1 CTNND1 CYB5R1 DCAF1 DCP1B DENND4A DIP2B DNAJB6 DNAJC11 DNAJC2 DNPH1 DOCK10 DOCK8 DOP1B DPYSL3 DSTN DTX3L DUSP16 EFTUD2 EHD3 EIF2AK3 EIF4B EML3 EML4 EPB41L2 EPN2 EPS8L1 EPS8L2 EVA1B FARP1 FAS FBLN2 FCHSD2 FKBP15 FLII FLNA FLNC FNDC3B FOXO3 FRMD6 GBF1 GEMIN5 GFPT2 GHDC GIMAP5 GLYR1 GNB2 GNL1 GORASP2 GPRC5A GRB2 H1-3 H4C1 HACE1 HCK HDAC1 HDGFL2 HECW2 HLA-C HMGB1 HNRNPA1 HOMER3 HPS5 HS1BP3 HSPA12B HSPH1 HUWE1 HYCC2 IGFBP5 IL16 IL3RA ILF3 IQGAP1 IQGAP2 IRF2BP2 IRF2BPL IRX5 ITGA5 ITGB4 ITPR3 ITPRIPL2 ITSN1 JCAD JUP KANK2 KCTD12 KHDRBS1 KIAA1217 KIF13A KIT KPNA4 KRR1 KSR1 LARP7 LCP1 LGALS1 LIG3 LIMCH1 LMCD1 LMNA LMNB2 LMO7 LRCH4 LRRK2 LSP1 LUZP1 LYN MACF1 MADD MAP1A MAP1B MAP3K4 MAP4 MAP4K4 MAPK3 MARK3 MARVELD2 MDH1 MEF2D MEPCE MIA2 MICAL1 MICALL1 MICALL2 MIGA2 MISP MLF2 MPDZ MPRIP MSLN MSN MSR1 MTUS1 MX2 MXRA8 MYCT1 MYH10 MYH9 MYLK MYO18A MYO1B MYO1C MYO1G NAPA NBAS NEK9 NFATC2 NFIX NIN NKTR NME2 NOLC1 NOS3 NSF NT5C2 NUFIP2 NUMA1 NUP160 OCLN OFD1 OSBP OSBPL3 OTUD4 OXR1 PACSIN3 PAG1 PAK2 PATJ PATL1 PCDHGC3 PCNT PCYT1A PDCD4 PDE3B PDLIM2 PDLIM3 PDS5B PEAK1 PECAM1 PFKFB2 PGM2L1 PHF12 PHF14 PHLDB1 PI4K2A PI4K2B PI4KA PIP4P2 PITPNM2 PKD2 PKP4 PLEC PLP2 POLDIP3 POP1 PPA2 PPFIBP2 PPL PPP1R12A PPP1R9B PPP2R5D PPP3CB PRDX1 PRELP PRKAR1A PRKAR2A PRKCA PRKCH PRP4K PRRC2A PRRC2C PSMD2 PTEN PTK2 PTPN1 PURA RAB10 RAB12 RAB1B RAB33B RAB3GAP1 RAC1 RALY RANBP2 RAPGEF1 RAPGEF5 RASAL3 RASIP1 RBL2 RBM12B RBM15 RBM7 RBMX REEP4 RGCC RGS3 RHBDF2 RPS10 RPS2 RPS27 RPS27A RPS6KA3 RPSA RPTOR RRBP1 S100A13 SAMHD1 SCEL SCN7A SCRIB SDK2 SEC22B SEC61A1 SEMA4D SENP7 SERINC1 SF1 SF3B1 SGTA SH3BP4 SH3KBP1 SHC1 SIGLEC7 SIN3A SIPA1 SKIC2 SLC12A4 SLC2A10 SLC44A2 SLC4A1AP SLC9A1 SLK SMARCAD1 SMARCC1 SMIM1 SNTB1 SNX1 SNX14 SNX29 SORBS2 SOS1 SP100 SP110 SPN SPTAN1 SPTBN1 SQSTM1 SRRM1 SRRM2 SRSF10 STAT3 STAT6 STEAP3 STIM2 STK10 STOM STX3 STX7 STXBP3 SURF6 SVIL SYNE1 TAGLN TAGLN2 TALDO1 TANC2 TAOK2 TAOK3 TASOR2 TBC1D15 TBC1D5 TFIP11 THRAP3 TJP1 TJP2 TJP3 TLN1 TMBIM1 TMEM119 TMT1A TNS1 TP53BP1 TRA2B TRAPPC11 TRIM3 TRIM47 TRIO TSLIG2 TTC7A U2AF2 UTRN VAMP5 VAMP8 VAPA VAT1 VCPIP1 VIPAS39 VIRMA VPS50 WASHC2C WDR20 WDR24 WNK1 XIRP1 YAP1 YEATS2 ZBTB38 ZC3H13 ZFYVE26 ZNF22 ZNF362 ZRANB2 ZYX

Column: 41467_2021_22759_MOESM10_ESM.xlsx-7f-Unnamed_5
Caption: cancer patients in early and late stages (Supplementary Data 1). Phosphoproteomic analysis resulted in 32,40**7**  Supplementary Data 7
Genes (328): ABLIM1 ABLIM3 ACIN1 ACTB ACVRL1 AFDN AHNAK AKAP12 AKAP13 AKR7A2 AKT1 ANK1 ANO6 ANXA4 ARAP1 ARFGEF1 ARFGEF2 ARHGAP21 ARHGAP35 ARHGAP45 ARHGAP9 ARHGEF17 ARHGEF6 ARID5B ARL6IP6 ARMCX3 ARVCF BCAR1 BCLAF1 BET1 BICD2 BRD7 C14orf93 CAPG CAPZA2 CARHSP1 CAV1 CAVIN2 CD163L1 CD2AP CD99 CDC42EP1 CENPA CEP135 CEP43 CHAMP1 CHMP3 CHORDC1 CKAP5 CLASP2 CLIC6 CNOT12 COG5 COIL CROCC CTNNA1 CTNNB1 CTPS2 CTTN CYBRD1 DAAM1 DBNL DDX1 DDX10 DES DHCR7 DHX16 DHX30 DLAT DOCK11 DOCK7 DPYSL3 DTX3L DYNC1H1 DYNC1I2 EBAG9 ECE1 EDC4 EFR3A ELF1 EMC4 EPB41L3 EPS15 ESYT2 EVA1B EVI2B EZR F11R F13A1 FKBP15 FLNA FUBP3 GAPDH GATAD2A GBF1 GFPT1 GIT1 GLUD1 GNAI2 GPD2 GRK2 GYS1 H1-5 H3-3A HCFC1 HDGFL2 HNRNPDL HNRNPH1 HNRNPK HSP90AA1 HSP90AB1 HTATSF1 HTT IL6ST INTS3 IQGAP1 IRF2BP1 ITGA9 ITGAL JCAD JUNB KANK2 KGD4 KNG1 KPNA3 KRT6A KTN1 LARP1 LASP1 LEMD2 LEO1 LGALS1 LIMA1 LIMCH1 LIMD1 LMNA LMNB2 LMO7 LRRFIP2 LSP1 LYN MAL2 MAP1A MAP1B MAP7D1 MARCKS MAVS MCAM MDC1 MECP2 MFAP1 MFF MPHOSPH8 MPRIP MSN MTMR3 MTRES1 MTUS1 MXRA7 MYCBP2 MYH14 MYH9 MYLK MYO9B N4BP1 NADK NASP NCOR1 NCOR2 NELFA NF2 NFIX NMI NMNAT1 NONO NOTCH3 NUCB1 NUP107 NUP153 OSBP OSBPL11 OSBPL3 OSBPL8 OSTF1 OXSR1 PA2G4 PACS1 PACS2 PALLD PARP4 PBRM1 PCYT1A PDGFRB PDLIM2 PDS5A PDZD8 PGAM1 PGRMC1 PGRMC2 PHF2 PIEZO1 PIGR PITPNM1 PLA2G4A PLEKHH2 PLS3 PML PPFIBP1 PPIP5K2 PPP1R18 PRKACB PRKAR2A PRKCD PRKDC PRPF40A PRPSAP2 PSMA3 PURB PWP1 RAB2A RASAL3 RBM10 RBM12 RBM14 RBM17 RBM25 RCSD1 RETREG2 RETREG3 RHBDD1 RIC8A RMDN3 RP2 RPLP0 RPS27A RPS3A RRAGC RTN4 SCRIB SDK1 SEC24B SEC31A SEPTIN1 SEPTIN8 SH3D19 SIN3A SLC12A9 SLC4A7 SLC66A2 SLC9A1 SMAD2 SMAD3 SMARCA1 SMARCA2 SMARCC2 SMCR8 SNAP23 SND1 SNX3 SON SORBS1 SORBS3 SP100 SPTBN1 SRCAP SRP14 SRRM2 SRSF3 SRSF7 SRSF9 SSH1 STAG2 STK10 STON2 STX4 STX6 SUPT16H SUPT5H SVIL SYNPO2 TBC1D2 TCF20 TERF2 TFIP11 THOC1 TJP2 TLN1 TMEM176B TMEM179B TMEM50A TMEM87A TMEM94 TMX1 TNS1 TNS2 TOMM22 TOMM70 TOR1AIP1 TP53BP1 TPM3 TPR TRA2A TRA2B TRAPPC9 TRIM21 TRIM28 TRIO TRRAP VAMP4 VCL VIM VPS13D VSIR WARS1 WDFY3 WDR3 WDR55 XPC YAP1 YWHAE YWHAZ ZC3H11A ZC3H13 ZCCHC8 ZMYND8 ZNF316 ZNF592 ZNF830
